Paper: PMC9748290
Gene lists read by software from the paper's tables and supplementary files (Rummagene). Names were converted to human gene symbols, whatever the organism studied; row order is not kept.

Column: Table_1.xlsx-Sheet3-Supplementary_Table_3_Marker_genes_of_TIS_T-cell_inflammatory_signature
Caption: GTEx expression matrix data (7). All data on gliomas came from Gliovis (8) ( **Supplementary Table 1**)  Click here for additional data file
Genes (17): HLA-E, LAG3, HLA-DRB1, STAT1, HLA-DQA1, PDCD1LG2, PSMB10, CCL5, CD276, CD8A, TIGIT, IDO1, CXCL9, CMKLR1, NKG7, CD27, CD274
